Gene lists read by software from the paper's tables and supplementary files (Rummagene). Names were converted to human gene symbols, whatever the organism studied; row order is not kept.

Genes (24): ELF3, KMT2A, EZH1, SLX4, IDH2, TSC2, SMARCA2, JUN, MSH6, XPO1, PTCH1, TCF7L2, BAP1, RPS6KB2, MYOD1, PHF6, KMT2D, INHBA, AR, HNF1A, RRAS2, WT1, ARAF, BCOR
Column: v1.xml-Table_1-Gene_name

Paper: PMC12161455
